Paper: PMC1855985
Gene lists read by software from the paper's tables and supplementary files (Rummagene). Names were converted to human gene symbols, whatever the organism studied; row order is not kept.

Column: pone.0000426.s002.doc-0-GENE
Caption: individual mutation, using each respective reference sequence and Vector NTI ( Supplemental Tables S1 **and S2**)  List of primers used to verify putative variants.(0.15 MB DOC)  Click here for additional data file
Genes (37): ERBB4, PIK3CA, MAPK15, MAP2K5, MAPK11, FGFR4, MAPK7, MAP2K4, MAPK14, FGFR1, MAPK13, MAPK10, AKT2, MAPK12, HRAS, BRAF, FGFR3, MAPK3, RAF1, RPS6KB1, MAPK4, FGFR2, ERBB2, MAPK1, MTOR, AKT1, MAP2K2, ARAF, EGFR, MAP2K1, AKT3, MAP2K6, MAPK8, RPS6KB2, MAPK6, MAPK9, KRAS

Column: pone.0000426.s004.doc-1-Gene
Caption: PCR were either somatic mutations or variants found in matched normal tissue (listed in **Supplemental Table S4**)  List of variants verified. Group headings correspond to groups in bottom row of Figure 2. Variants found in normal tissue did not have an existing entry in dbSNP. 1A total of 5 EGFR mutations (exon 19 del, n = 1: exon 21 L858R, n = 4) have been previously reported (5). 2Variants with high frequency were not verified in all samples. If a variant was also found in DNA from five matched normals, no further samples were verified. Abbreviations: del, deletion; dup, duplication.(0.08 MB DOC)  Click here for additional data file
Genes (11): FGFR4, RPS6KB2, MAPK9, RPS6KB1, MAPK3, MAPK6, MAPK11, MAPK12, MAPK15, ERBB3, MAPK4
